Paper: PMC2778654
Source: Rummagene, which extracts columns of genes from supplementary tables. Genes are given as human symbols even where the study used another organism, and not in the table's order.

Column: v1.xml-Table_2-Gene
Genes (19): DEK, TK1, ITGB4, HMMR, CDKN2B, RAD51, AR, E2F5, BIRC5, TGFA, FHIT, TFAP2C, BLM, GRB7, ING1, RECQL, RAD54B, TOP2A, DSP

Column: v1.xml-Table_4-Gene
Genes (31): GAS1, AR, NQO1, EGFR, TOP2A, MAP3K8, MMP1, HMMR, BCL6, TIMP1, FGFR2, RAD51, VEGFA, PBX1, TK1, RUNX1T1, CXCL8, FLT3, MAPK10, CCND3, RBL2, PTPRH, ERCC5, ETS2, BIRC5, HLF, NUMA1, CCNA2, EPHA1, CTSL, FGFR3

Column: v1.xml-Table_5-Gene
Genes (9): CXCL8, RARB, CDC25C, MCF2, IL6, E2F5, CDKN2B, IL3, TERT
